Paper: PMC12103835
Source: Rummagene, which extracts columns of genes from supplementary tables. Genes are given as human symbols even where the study used another organism, and not in the table's order.

Column: JVIM-39-e70137-s001.docx-1-Marker
Genes (6): CD14 CD4 CD5 CD8A IL10 IL17A
